Paper: PMC7644705
Gene lists read by software from the paper's tables and supplementary files (Rummagene). Names were converted to human gene symbols, whatever the organism studied; row order is not kept.

Column: 41598_2020_Article_76245.nxml--Unnamed_6
Caption: Table **2**  Pathogenic variants identified from the NIPT call setGeneFECHGJB2PIBF1HFESRD5A2
Genes (5): FECH, GJB2, HFE, PIBF1, SRD5A2
